Paper: PMC7303929
Gene lists read by software from the paper's tables and supplementary files (Rummagene). Names were converted to human gene symbols, whatever the organism studied; row order is not kept.

Column: fgene-11-00552.nxml--Gene
Caption: targeted 68 genes. The top 20 nodes with the highest degree are listed in **Table 3**  Top 20 nodes with higher degree in transcription factor–target regulatory networkHSPA8SKP1HSPA9FBXO32UBE3AFBXW11VDAC1UBE2D3SIAH2ZBTB16UBE2HHIF1AUQCRC2MDH2SQSTM1FBXO22ASB11HUWE1HECW2RAB1A
Genes (24): PSMC2 ZBTB16 UBE2H VDAC1 UBE3A TCP1 FBXO32 SOD2 RPS27A RCHY1 RPL7A SIAH2 CCT5 RPS2 FBXW11 DLD RPL8 HSPA8 UBE2D3 UBR1 RPS24 HSPA9 SKP1 UBE2N

Column: fgene-11-00552.nxml--Node_name
Genes (20): MDH2 ASB11 RAB1A VDAC1 SIAH2 UBE2D3 UQCRC2 HUWE1 SQSTM1 FBXO22 UBE2H HSPA9 HSPA8 UBE3A HIF1A ZBTB16 SKP1 FBXO32 FBXW11 HECW2

Column: Data_Sheet_1.xlsx-Table_S1-Table_S1_Significant_differentially_expressed_genes
Caption: The detailed GO and KEGG pathway analysis information of three modules is shown in **Supplementary Table S6**  GO and KEGG enrichment analysis of modules 1, 2, and 3  Click here for additional data file
Genes (528): FOS UBE2D3 CLIC6 VDAC1 NCKAP1 DHFR IARS1 KLHL24 LMO3 HP1BP3 LCLAT1 OTUD1 PIP5K1B GDF6 FOXJ3 CACNA1E PPP1R12B RMND5A STAC2 FAT3 OXR1 PLCL2 AKT3 CHMP3 MAGT1 SH3PXD2A MITF ANK1 SIAH2 PLCXD3 SACK1G SDHD FXN NUDT21 AMPH STARD4 CASQ1 CHST9 ZNF44 WLS CSE1L HUWE1 RAB1A CRADD ADGRG2 PIK3R1 TRIP11 NREP TNNI1 NANOS1 CNOT1 TFCP2L1 STEAP3 KIF1A NACC2 FBXO22 ANKHD1 TRAP1 SAR1A CDR2L SLC11A1 ASB11 CYB5A GPD1L SKP1 CAB39 GABRA4 DCLRE1A TMEM242 FXR1 RPP30 TRAPPC9 RSRC2 RPP14 DTNA ALS2 PAIP2 CSNK2A1 HECW2 LSM3 ARL8B MIDEAS PIEZO2 NFAM1 TMEM200C NR4A3 INHBA VIT RPL7A SLC8A1 UQCR11 CDIN1 FKBP3 LIAS SQSTM1 WDR73 PDK4 PDK2 GLO1 ASTN1 DMRT3 ACTN2 RIMKLA ZNF24 GAREM1 REST SVOP TMEM220 TCF24 FAHD1 ANAPC16 ATP5F1B VWA8 KLHL7 CCNY CLIP4 FGF1 SENP8 EIF4B FLNB CAMK2D GATA6 NGFR DYNC1I2 IL17RB SLC1A5 TUBGCP2 ZNF226 RPL8 LEFTY2 GPN3 USP13 UQCRC2 ASPN CTHRC1 RPS27A CTSC PRKAA2 YME1L1 FAIM2 CTSA COL21A1 NPNT PUDP PAPOLA RGS4 ASPH SLC19A3 PDGFRB URI1 ANGPTL5 RETREG1 PPHLN1 NNT DLD SLMAP ACOT9 TBC1D4 HSPA8 HLA-DPA1 PLAAT5 NIN XBP1 COMMD6 CCT5 MRPS7 FBXO25 DHX30 PDZD11 GPRIN3 DYNC1I1 UBL3 TSR2 DIRAS1 TNRC6B UBL5 UBE2L3 PROM2 SMIM14 PDZRN3 MOCS2 SAMD4A PPP1R3A CALU SPPL3 ABHD10 PBX1 ESRRG SBNO1 SET VMA21 LPL HBS1L SCN3A TGS1 AKAP6 SCARA5 PFDN2 PDE4DIP ELP4 KCNK3 TRIM32 HBP1 ZBTB38 GRIN2A HSPA9 SLC38A1 RPN2 CACYBP ALDH1A3 CADM3 PRKAR1A SRRM4 STN1 RGS6 POLR2E TMEM70 GRIK2 REPS2 ROBO2 C1QB SERPINA5 PTPN3 CDH22 WWC1 ACSL1 METTL14 ETF1 PKIA GPD1 NRK LAMP5 PRR13 MLXIPL GABARAPL1 PCCA SPCS1 TAC1 KCNH4 DCPH1 XIRP2 FBXO21 THUMPD3 PSMD13 ELOC CDC37L1 SOD2 AKAP13 ECH1 XPR1 UBE3A MUC17 C1orf50 ABCG2 C6 LYSMD1 GPRC5A ST3GAL1 MFAP5 ADAMTS9 CD300E ALAS1 FIBCD1 LGALS8 PKMYT1 PEBP1 ATP5F1A EPM2AIP1 HOXB4 GLP1R HMGCS2 PSMC2 SIKE1 FZD7 PNMA8A UBE2H LSAMP NR2C1 SGCD CFL2 CAPRIN1 ATPAF1 KIF13A FGF12 DNAJB4 UBR1 NAP1L3 HAS2 CDH13 GOLGA7B RAB9B METAP1 VTA1 CDCA7L LMOD3 CRISPLD1 ENTREP2 INAVA DNTTIP2 RPS24 RNASEH1 TIMM8B NAP1L4 MAPRE1 C4orf54 RAB21 DUSP3 PPP1R1C NGRN PPM1K PDXK COX15 NCEH1 SSR3 MAP4 GAL3ST3 BEST3 TRIM24 PEX1 IGF2BP1 UBE2E3 TMEM245 SLC30A1 DMKN KANK4 SMTNL2 GNAO1 UBE2N PCMTD1 ABCD2 SORBS2 ISCA2 GOLIM4 GPR22 FAM216B ERCC1 EIF2S1 CCL13 TNFSF14 TMEM178B OXCT1 NDUFA10 COG5 DHTKD1 ELOB MYLK3 FBXO32 B3GALNT2 SYNM ZFYVE28 CAV2 SERPINB8 HMGB1 TMEM9B PLEKHG4B GOT2 CHST7 B3GALT2 KIF14 PPTC7 KIF1B HIF1A PIGS FOXN3 PFKFB2 HES6 FHL5 SEMA3C GPR17 CAPZA2 EAPP HES2 CANX TMEM255A MLIP ATP6V1E1 ARHGEF6 MAP1A CPEB4 TCP1 SPTBN1 CDKN2B RORB SFRP1 TIMM17A PLPP3 MRPL16 PRDX4 CLEC2D GHITM CTSB FBXW11 QKI VAPA SV2C TET1 HHIP RGMA FREM2 E2F2 LDB3 WDR26 RPS2 ADAM23 NR4A1 CHTOP CHL1 CHGB NFKBIL1 FITM2 PDLIM5 PAFAH1B2 TMEM132B FYCO1 PLVAP PDHA1 RRM2 TRUB2 EIF1 ST8SIA2 RBM24 PPP1R14C TMEM140 MAT2B FRY LIMS1 HK1 C1GALT1 CHP1 KCNA7 EIF1AD DNER MOB4 PPP2R2A FAM133A PPARA CENPM NDUFB5 SERINC5 RMND1 NAPG BCL6 SORBS1 TMEM107 CDV3 XPNPEP2 FBXL17 COPS3 GRAP2 CYP1B1 RHBDL3 MFN2 ZFAND5 UXS1 PRRG4 COBLL1 OXA1L FOSL1 PTGR2 CNNM2 USP40 SETD7 MDH2 KPNA4 ARF4 SLC47A1 CAST ODC1 GEMIN2 GABRB3 RNLS ANTXR2 ADGRD1 VDAC2 SLC16A7 JTB ACTA1 AKTIP PLCL1 CCT4 DDX46 HRK PDGFC GSTO1 TMEM182 RCHY1 SYNPO2L SMS SOX4 SNX5 EPS15L1 CD36 INTS6 PCNP GPS1 SLC25A37 LZIC SLC41A1 MAPK1IP1L ZBTB16 SYT9 COX11 TTN OCIAD1 HECA PRLR FMR1 TPM1 AK3 SLC25A4 NALF2 SUCLA2 SELE YBX1 CDON SMDT1 LAPTM4A SNAP47 PTPN20 IGF1R PHYH CCPG1 EXOC6B NKIRAS1 ERGIC2 IRF2BPL CD163 PPP4R2

Column: Data_Sheet_1.xlsx-Table_S4-Table_S4-Hub_genes; Data_Sheet_1.xlsx-Table_S4-Unnamed_32
Genes (22): UBE3A HSPA8 SKP1 RPL8 RPS2 FBXO32 SIAH2 RPL7A CCT5 FBXW11 RPS24 PSMC2 SOD2 RPS27A HSPA9 VDAC1 ZBTB16 TCP1 DLD UBE2D3 UBE2N ATP5F1A
